Paper: PMC9420594
Gene lists read by software from the paper's tables and supplementary files (Rummagene). Names were converted to human gene symbols, whatever the organism studied; row order is not kept.

Column: IJE2022-9450663.nxml--Gene
Caption: SNPs were analyzed in both the CPP and the control samples. As shown in **Table 3**  Association analysis between the selected single nucleotide polymorphisms and central precocious puberty riskCaseKISS1LIN28BERαTMEM38 BSIRT1VDRERβPLCB1
Genes (5): KISS1, LIN28B, PLCB1, SIRT1, VDR
